Paper: PMC4236492
Gene lists read by software from the paper's tables and supplementary files (Rummagene). Names were converted to human gene symbols, whatever the organism studied; row order is not kept.

Column: 12974_2014_180_MOESM1_ESM.pdf-0-Gene
Genes (7): GAPDH, IL6, CCL2, HPRT1, IL10, NANOS2, CSF2
